Paper: PMC5035602
Source: Rummagene, which extracts columns of genes from supplementary tables. Genes are given as human symbols even where the study used another organism, and not in the table's order.

Column: v1.xml-Table_1-Gene
Genes (5): HSPA1L, HSPA4, HSPA4L, HSPA6, HSPA9
